Paper: PMC13746601
Source: Rummagene, which extracts columns of genes from supplementary tables. Genes are given as human symbols even where the study used another organism, and not in the table's order.

Column: 12893_2026_4120_MOESM1_ESM.docx-0-Preoperative_diagnosis
Genes (7): SLC25A3, ASAH1, PNMT, PACC1, TEAD1, FBN2, DCX
